Paper: PMC6105403
Source: Rummagene, which extracts columns of genes from supplementary tables. Genes are given as human symbols even where the study used another organism, and not in the table's order.

Column: v1.xml-Table_1-Mammalian_Homolog
Genes (14): MCM7 PRIM1 POLA2 MCM6 MCM5 MCM2 ANAPC4 CUL1 CDC16 CDT1 CHEK1 POLA1 PRIM2 ORC2
